Paper: PMC2869317
Source: Rummagene, which extracts columns of genes from supplementary tables. Genes are given as human symbols even where the study used another organism, and not in the table's order.

Column: pgen.1000952.s011.xls-supplemental_table_4_csv-GENE_SYMBOL
Caption: to those transcripts with a cis eQTL consistently detected in all four tissues [2]–[4] (**Table S2**)  Table showing which mRNA transcripts indentified as having an eQTL within the current study have also been identified in another genome wide eQTL study.(0.13 MB XLS)  Click here for additional data file
Genes (144): ABHD12, ACCS, ACO1, ACP6, ADPRM, AFG2B, AGA, AKAP10, AKAP8, ALDH16A1, AMFR, AQP11, ATP5IF1, B3GALT4, B3GLCT, BCR, BRWD1, C17orf75, C19orf12, CAMKK2, CARD8, CD151, CD59, CDK5RAP2, CDS2, CEP192, CHST7, CHURC1, COLEC11, CPEB4, CRIPT, CYP4V2, DAAM1, DCAF4, DDX51, DDX55, DECR2, DNAJC15, DPYSL4, EIF2B2, EIF5A, FECH, FN3KRP, FTSJ3, GPNMB, GSTM1, GSTM3, GSTM5, GSTO2, GUF1, HMBOX1, HSD17B12, HYAL3, IL17RB, KLHDC4, LIAS, LIG3, LRRC2, LRRC37A, MAP3K2, MAPDA, MAPK8IP1, MAPT, MGMT, MRPL43, MTRR, MUL1, MYOM2, N4BP2L2, NAPRT, NMRAL1, NMRK1, NR1D2, NSFL1C, NSUN2, NUDT14, NUDT2, NUP50, PDCD2, PEX6, PGAP6, PIGN, PIGP, PITRM1, POLR2L, PPARG, PPIL3, PSMD3, RAB24, RAB3IP, RABEP1, RNF167, RPF2, RPS23, RPUSD4, RRP7A, SAYSD1, SCARA3, SFTPD, SHMT1, SIVA1, SLC16A9, SLC25A26, SLC2A8, SLC44A3, SMIM8, SORCS2, SPATA20, SPTBN1, SQSTM1, SRR, STAT6, STEAP2, SUPT3H, SURF1, SURF6, SVBP, TAP2, TBC1D7, TCFL5, THNSL2, TIMM10, TMEM80, TPCN2, TREX1, TRIM69, TSPAN15, TTC23, U2AF1L4, UBR7, UROS, VAMP1, VRK3, WDR41, WDR48, WDR55, YBEY, ZFYVE19, ZNF266, ZNF419, ZNF589, ZNF593, ZNF84, ZSCAN31

Column: pgen.1000952.s013.xls-Sheet1-Symbol
Caption: levels of associated transcripts between individuals. All significant eQTL results can be found in **Table S4**  Significant QTL results from the analysis of mRNA transcripts and SNPs for each brain tissue (CRBLM, FCTX, PONS, TCTX). Table includes which tissue analysis the result is from (Tissue); the Illumina ID for the mRNA transcript (IlmnID); position and annotations for the mRNA transcript (Symbol, GeneID, Description, Chr, Start_Pos, Stop_Pos and Strand); the SNP correlated with the mRNA transcript and its position (SNP, SNP_Chr and SNP_Position); the gene closest to the SNP that is correlated with the mRNA transcript (Dist_SNP_Closest_Gene, SNP_Gene and SNP_GeneID); the Hardy-Weinberg Equilibrium p-value (HWE) for the SNP based on the samples used in the analysis for the specified tissue (Tissue); the minor allele frequency (MAF) for the SNP based on the samples used in the analysis for the specified tissue (Tissue); the call rate for the SNP (SNP_Call_Rate) based on the samples used in the analysis for the specified tissue (Tissue); the fraction of samples used in the correlation between the SNP and mRNA transcript based on the number of samples used in the analysis for the specified tissue (Tissue) where samples with missing genotypes or missing trait value are not included in the analysis; annotations for the SNP and mRNA transcript are cis or trans where cis is ±1 Mb (Dist_to_Trait and cis_trans); the asymptotic p-value, empirical p-value, regression r-squared and regression beta for the correlation (pvalue, empP, r2 and beta) note the empirical p-values equal to 0.000999 in the table represent p-values less than 0.001 (based on 1K permutations); and the number of AA, AB and BB genotypes used in the correlation (Num_AA, Num_AB and Num_BB).(7.79 MB XLS)  Click here for additional data file
Genes (920): AASDHPPT, AATF, ABHD10, ABHD12, ACAD9, ACCS, ACD, ACO1, ACP6, ACTR1B, ACVR1B, ADA2, ADARB1, ADCY8, ADGRL1, ADPRM, ADRM1, AFF4, AFG2B, AGA, AGT, AKAP10, AKAP8, AKIP1, AKR1C3, ALDH16A1, ALDH1A1, ALDH4A1, ALDH9A1, ALG3, ALG6, ALG8, ALKBH3, ALKBH6, ALOX5, AMD1, AMFR, AMT, ANKFY1, ANKRD37, ANLN, ANP32A, AP1S2, AP2S1, AP5S1, APBA2, APLP1, APMAP, APOD, AQP11, ARAP2, ARF4, ARFGAP2, ARFGEF3, ARHGAP25, ARHGAP26, ARHGAP27, ARHGEF7, ARL14EP, ARL3, ARL4A, ARL5A, ARMC5, ARMC8, ARPC3, ARPC4, ARRDC1, ASB13, ASCC3, ASCL1, ASIC1, ATL2, ATN1, ATP1B1, ATP5IF1, ATP5MC1, ATP5ME, ATP5PF, ATP8B2, ATPAF2, ATRNL1, AUP1, B3GALT4, B3GLCT, B3GNT8, B4GALT4, BAD, BAIAP2L2, BANP, BCAT2, BCR, BDKRB2, BIN1, BLOC1S5, BMP1, BMP4, BOD1, BPHL, BPNT2, BRI3, BRSK2, BRWD1, BSCL2, BST2, BTBD2, BTG2, C11orf24, C17orf75, C19orf12, C1QA, C1QL2, C1orf21, C7orf25, CA9, CACNA1C, CADM1, CADM3, CAMK2N2, CAMKK2, CAMSAP2, CARD8, CASP3, CBS, CBX4, CBX6, CCDC12, CCDC25, CCDC32, CCDC88A, CCN2, CCPG1, CD151, CD46, CD59, CDC50A, CDH11, CDH6, CDH9, CDK13, CDK20, CDK2AP1, CDK5RAP2, CDK9, CDKL3, CDR2, CDS2, CELF2, CENATAC, CENPV, CEP192, CFAP263, CGN, CHAMP1, CHMP5, CHST7, CHURC1, CKB, CKS1B, CLASP1, CLDN11, CLDN12, CLEC11A, CLIP1, CLN5, CLN8, CMPK1, CMTM7, CNDP1, CNNM1, CNTNAP1, CNTNAP4, COA6, COLEC11, COMMD3, COMT, COPG1, COPS7B, COQ5, CORO1A, CORO1B, COX15, CPAP, CPEB4, CPLX2, CPSF2, CREBBP, CRIPT, CRTC1, CSDE1, CSTF2T, CTH, CTHRC1, CTNNB1, CTNNBIP1, CYB561, CYP4V2, DAAM1, DAB2IP, DAD1, DAZAP2, DBN1, DBNL, DCAF4, DCAF7, DCBLD1, DCP1A, DCUN1D3, DDX17, DDX51, DDX55, DECR2, DEGS1, DENND1A, DFFB, DGCR8, DGKA, DHRS1, DHX36, DIPK2A, DLGAP2, DMAP1, DMRTC1, DNAJA2, DNAJC15, DNASE2, DNM1, DOCK9, DOP1A, DPP8, DPYSL4, DR1, DRC4, DSCC1, DSE, DTNA, DUSP23, DYNC2I1, DYNLRB1, EBPL, EEF1B2, EEF1D, EFHC1, EFNB3, EGR1, EI24, EID1, EIF2B2, EIF3D, EIF4B, EIF5A, ELAC2, ELMOD1, EMC8, ENPP2, ENTPD4, EPHA3, EPHX2, EPN1, EPRS1, ERH, ERLIN2, ESRRG, ETFA, ETS2, EXOC1, EXOC3, EXOC7, EXT1, FADS3, FAM107B, FAM156A, FAM241B, FAM3A, FARS2, FBLN2, FBLN5, FBXL20, FBXO30, FBXW11, FCHSD2, FECH, FEZ2, FGF13, FGF9, FHL5, FICD, FKBP11, FLCN, FMNL2, FN3KRP, FRMD3, FSAF1, FTSJ3, FUT8, GAA, GABRG2, GALE, GAP43, GCH1, GEMIN6, GGT7, GHDC, GIMAP4, GIMAP8, GJA4, GLRB, GLUL, GMDS, GNA15, GNB1L, GNPDA1, GOLGB1, GPD1, GPNMB, GPR26, GPR37L1, GPT2, GRPEL2, GSDMD, GSTM1, GSTM3, GSTM5, GSTO2, GTF2F2, GTF3C2, GTF3C6, GUF1, H2AC20, H2BC12, HAGH, HAPLN2, HAX1, HDAC11, HECTD3, HERC5, HEY1, HHEX, HILPDA, HMBOX1, HMBS, HMGN4, HPCA, HPR, HSD17B10, HSD17B12, HSD17B4, HSF2, HSPA2, HUWE1, HYAL3, HYLS1, ICAM5, IFI44L, IFIT2, IFT38, IGSF21, IK, IL17D, IL17RB, IL21R, ILKAP, IMPDH1, INPP5E, INTS11, INTS9, IPO7, IRF2BP1, ISCA1, ISCA2, ITM2A, JAZF1, JMJD4, JPH3, KATNAL1, KCNK1, KCNMA1, KCNQ3, KCNS1, KCTD10, KIAA0232, KIAA0586, KIAA1958, KIF22, KLC1, KLHDC3, KLHDC4, KLHL22, KLHL28, KLK6, KRAS, KYAT3, LAMA4, LAP3, LCN15, LCOR, LDLR, LGALS1, LGI3, LIAS, LIG3, LPCAT1, LRP11, LRRC2, LRRC23, LRRC37A, LRRC7, LSG1, LSM7, LTBP3, LY6G5C, LZTS1, MAG, MANBA, MAP1S, MAP2K7, MAP3K2, MAP4K4, MAPDA, MAPK1IP1L, MAPK8IP1, MAPT, MBD3, MCCC1, MCTP1, MDH2, MED22, MED28, MED29, MEF2D, MEMO1, MESP1, METTL4, METTL5, MGAT4B, MGMT, MGST1, MIF4GD, MIMS2, MINK1, MIS18A, MLLT10, MOBP, MORC4, MPHOSPH8, MPPE1, MPV17, MRFAP1, MRPL22, MRPL32, MRPL41, MRPL43, MRPL46, MRPS2, MRPS22, MRPS34, MRRF, MRTFA, MTAP, MTFR1L, MTHFR, MTRR, MUC1, MUL1, MXD4, MYADM, MYL6, MYNN, MYO10, MYO16, MYOM2, N4BP2L2, NABP2, NANS, NAP1L2, NAP1L5, NAPRT, NCAM2, NCOR1, NDFIP2, NDRG3, NDUFAF1, NDUFAF6, NDUFB1, NDUFB5, NDUFS2, NEFL, NEK3, NFE2L1, NFIC, NFIL3, NFS1, NGB, NGLY1, NIF3L1, NIN, NIPA1, NISCH, NIT1, NIT2, NKAIN2, NLGN4X, NME3, NMRAL1, NMRK1, NOL4, NOS1AP, NOVA1, NOXA1, NPC1, NPM1, NQO2, NR1D2, NR2C1, NRSN2, NSFL1C, NSUN2, NTAQ1, NUBP2, NUDT14, NUDT2, NUP153, NUP37, NUP50, NUP93, OTUD4, OTULINL, OXTR, PAAF1, PAK2, PAK5, PAOX, PAPSS1, PAQR4, PARP6, PCDH7, PCED1B, PCM1, PCNT, PCNX4, PCYT1B, PDCD2, PDE1A, PDPR, PDRG1, PDS5B, PER2, PEX11G, PEX6, PFAS, PFKFB4, PFN1, PGAP6, PHACTR4, PHF1, PHF13, PHF14, PHKG2, PHLPP1, PI16, PIGN, PIGP, PINX1, PISD, PITRM1, PKNOX2, PLCG2, PLD3, PLEKHA6, PLEKHB2, PLEKHG1, PLEKHO1, PLIN3, PLP1, PLPP4, PLPPR4, PLXDC1, PMP22, PNMT, PODN, POLDIP3, POLE, POLR2E, POLR2L, POLR3GL, POMGNT1, POP5, PPARG, PPCS, PPFIA2, PPIAL4A, PPIE, PPIL3, PPP1R11, PPP1R2, PPP1R3C, PPP2R5A, PPP4R1, PPP6R3, PRDM4, PRDX5, PREB, PRKCD, PRKD3, PRRT3, PSD3, PSMA4, PSMB6, PSMD1, PSMD3, PSTK, PTBP1, PTPN4, PTRH1, PUSL1, PYCARD, PYGB, QPCT, RAB18, RAB24, RAB31, RAB3IP, RAB5C, RAB8A, RABEP1, RAD51C, RAE1, RAI2, RAMAC, RANBP10, RANBP6, RAPGEF6, RAPGEFL1, RARS1, RASGRP3, RAVER1, RB1CC1, RBM6, RBP7, RCCD1, RFTN1, RGS12, RGS19, RGS5, RIOX1, RMDN1, RNASE1, RNASEL, RND3, RNF167, RNF40, RPF2, RPL6, RPRM, RPS19BP1, RPS2, RPS23, RPS29, RPS6KA1, RPS6KA3, RPS8, RPUSD4, RRAGA, RRAGD, RRP7A, RRS1, RSF1, RSL24D1, RTN1, RTN4, RWDD2B, RYBP, S100A8, SALL2, SAMD9L, SARM1, SAYSD1, SCAMP3, SCAND1, SCARA3, SCCPDH, SCG3, SEC24C, SEMA4D, SEMA6C, SERBP1, SEZ6L2, SFI1, SFTPD, SFXN4, SGCE, SHANK2, SHARPIN, SHLD2, SHMT1, SIPA1, SIRT5, SIVA1, SKP1, SLC15A3, SLC16A14, SLC16A9, SLC20A1, SLC24A2, SLC25A13, SLC25A26, SLC25A34, SLC25A39, SLC2A6, SLC2A8, SLC35A3, SLC35C1, SLC35G2, SLC39A11, SLC44A3, SLC46A2, SLC6A15, SLC71A2, SLC7A8, SLCO1A2, SLK, SMAD5, SMCO4, SMG7, SMIM19, SMIM8, SNORC, SNRNP40, SNTA1, SNX22, SORBS2, SORCS2, SOWAHC, SPAG16, SPATA20, SPEG, SPOCK1, SPPL3, SPRED1, SPTBN1, SPTSSA, SQSTM1, SRGAP3, SRR, SRRT, SRSF6, SS18, SSBP2, SSH2, SSNA1, SSR1, STAC2, STAT6, STEAP2, STK35, STMN4, STOX2, SUGP2, SUMF1, SUPT3H, SUPV3L1, SURF1, SURF6, SV2A, SVBP, SYNJ2, SYT3, TACC2, TAF2, TAP2, TBC1D14, TBC1D15, TBC1D16, TBC1D2, TBC1D22A, TBC1D22B, TBC1D7, TBCD, TBKBP1, TBP, TCEAL2, TCFL5, TCN2, TENT5A, TESC, TESK1, TFIP11, TGFBR3, THOC5, THRA, TIAL1, TIMELESS, TIMM10, TIMMDC1, TIPRL, TM7SF3, TM9SF4, TMBIM6, TMCC2, TMED10, TMED4, TMEM109, TMEM14B, TMEM167B, TMEM230, TMEM243, TMEM258, TMEM38A, TMEM41B, TMEM43, TMEM51, TMEM80, TMEM98, TMX1, TNFSF12, TNNT2, TOLLIP, TOMM20, TOR1B, TOX4, TP53BP2, TPCN2, TPM2, TRAF2, TRAK1, TRAPPC2L, TRAPPC3, TREX1, TRIM23, TRIM24, TRIM41, TRIM51, TRIM69, TRIM9, TRMO, TRMT11, TRPC4AP, TRPT1, TRPV2, TSHZ1, TSLIG3C, TSPAN13, TSPAN15, TTC23, TTLL4, TUBA1A, TUBG1, TYW1, U2AF1L4, UAP1L1, UBALD1, UBE2V2, UBR7, ULK2, UNC5A, UNG, UPF1, UQCRFS1, URGCP, UROS, USP1, USP11, USP16, USP48, VAMP1, VAMP2, VAMP4, VIPR1, VPS36, VPS54, VRK3, WBP2, WBP4, WDR33, WDR41, WDR48, WDR55, WDR73, WDR89, WSB1, XPC, XRCC6, YAE1, YBEY, YME1L1, YPEL1, YTHDF3, YY1, ZBTB43, ZCCHC14, ZFAND3, ZFPL1, ZFYVE19, ZGPAT, ZMAT5, ZMPSTE24, ZNF14, ZNF177, ZNF195, ZNF266, ZNF280B, ZNF341, ZNF418, ZNF419, ZNF438, ZNF451, ZNF514, ZNF519, ZNF562, ZNF564, ZNF575, ZNF585A, ZNF589, ZNF593, ZNF605, ZNF692, ZNF721, ZNF84, ZNHIT2, ZSCAN16, ZSCAN31

Column: pgen.1000952.s013.xls-Sheet1-SNP_Gene
Genes (974): AATF, ABCC4, ABCD4, ABHD10, ABHD12, ABHD16A, ABTB3, ACADS, ACCS, ACO1, ACP6, ACSS2, ACTR8, ACVR1C, ADA2, ADAM10, ADAM2, ADAM33, ADAMTS13, ADAMTS17, ADAMTS19, ADGRV1, ADSS1, AFF3, AGA, AGAP2, AGK, AHCY, AHRR, AKAP10, AKAP12, AKAP8, AKAP8L, AKT1, AKT3, ALDH16A1, ALG8, ALKBH3, ALKBH4, ALOX5, ALPK3, AMFR, AMPH, ANKHD1-EIF4EBP3, ANKLE2, ANKRD10, ANKS1A, ANXA1, ANXA5, APCDD1, ARHGAP25, ARHGAP27, ARHGAP29, ARHGAP33, ARHGEF10L, ARHGEF26, ARL14EP, ARRB2, ARSI, ASB1, ASB15, ASIC2, ATG10, ATL1, ATP1B1, ATP2B2, ATP5IF1, ATP5MC1, ATP6V0A2, ATP8B4, AVIL, B2M, B3GALT4, B3GLCT, BAHD1, BBS2, BCAS3, BCCIP, BCL9, BCR, BDKRB1, BDKRB2, BEST3, BLTP1, BMP4, BPHL, BPNT2, BRWD1, BSN, BTBD10, BTG1, BUD13, C17orf67, C17orf75, C19orf12, C19orf18, C1orf50, C1orf87, C21orf58, C6orf47, C8orf48, C9orf78, CA9, CABYR, CACNA1C, CACNA1G, CACNA2D3, CACNG1, CADM1, CADPS, CALCOCO2, CAMKK2, CAMP, CAMTA1, CAMTA2, CAPN3, CARD8, CARD9, CASP8, CASZ1, CATSPER4, CBS, CCDC32, CCDC6, CCDC88B, CCT6B, CD14, CD151, CD59, CDC20B, CDC25A, CDC26, CDCP1, CDH4, CDH5, CDIP1, CDK4, CDK5R1, CDK5RAP2, CDS2, CENATAC, CENPC, CENPV, CEP192, CERKL, CFAP20, CFAP20DC, CFHR1, CFLAR, CHCHD3, CHID1, CHN2, CHRNE, CHST11, CHST14, CHST2, CHURC1, CLCN6, CLDN19, CLEC11A, CLIC5, CLMB, CLSTN2, CLVS2, CMTM7, CNGB1, CNPY3, CNTN1, CNTN4, CNTNAP4, CNTNAP5, COL11A1, COL2A1, COL9A3, COQ5, CPEB4, CPLX2, CPNE3, CPNE7, CPSF2, CRBN, CRHR1, CRIM1, CRIPT, CSF3, CSMD1, CSMD3, CSNK2B, CSRNP1, CTC1, CTDSP2, CTNNA2, CYB561, CYFIP2, CYP27C1, CYP4V2, CYRIA, DAAM1, DAOA, DCAF4, DCHS2, DCLK1, DDX51, DDX55, DEAF1, DEPTOR, DFFB, DGCR8, DHRS1, DHX32, DIAPH3, DIP2A, DISC1, DLG2, DMRT2, DNAAF1, DNAAF2, DNAH10, DNAJA3, DNAJC15, DNAJC17, DNASE1, DND1, DNLZ, DOC2A, DOCK2, DPF3, DPP9, DPYD, DPYSL4, DSC3, DSCC1, DTNA, DYNLL1, EBPL, ECT2L, EDEM2, EEF1AKMT3, EEF1D, EFEMP1, EFHC1, EIF5A, ELMO1, ENO3, ENOX1, ENTPD4, ENTPD6, ENTR1, EP400, EPHA3, EPHX2, EPS8L3, EPSTI1, ERCC3, ERCC4, ERG, ERICH6, ERMAP, ERP44, ESRRG, ESS2, EXOC1, EXT2, FABP1, FAM149A, FANK1, FASTKD3, FBH1, FBXO40, FBXW12, FECH, FEZ2, FGF18, FHDC1, FHIP2A, FHIT, FIP1L1, FKBP1A, FLACC1, FLT1, FMN2, FN3K, FN3KRP, FOXE1, FRMD3, GABBR2, GABRA6, GALNT13, GARIN5A, GARNL3, GATC, GATM, GDF10, GDNF, GFRA2, GFUS, GGNBP2, GGT7, GINS1, GINS4, GIP, GLI3, GLP1R, GLRX3, GMDS, GMEB1, GNA15, GNAO1, GNAQ, GNB1L, GNMT, GNPDA2, GOLGB1, GORASP1, GP1BA, GPAM, GPANK1, GPAT4, GPNMB, GPR135, GPR161, GPRIN3, GPS2, GPSM1, GPX2, GRIK2, GRIK4, GRIN2A, GRIP1, GRM8, GSS, GSTM3, GSTM5, GSTO1, GSTO2, GTF2B, GTF2H3, GTF2I, GUCA1A, GUF1, GZMA, GZMK, H1-5, H2BC15, HARS1, HARS2, HBEGF, HCLS1, HERC1, HINT2, HLA-DOB, HLA-DQB2, HMBOX1, HMCN2, HMGN1, HMOX2, HPCAL1, HSD17B12, HTATIP2, HTR7, HYAL2, HYAL3, HYCC2, ICE1, IGF2BP3, IGFLR1, IK, IL12A, IL12RB2, IL13, IL15RA, IL17RB, IL26, ILDR1, INO80E, INPP5E, INTS7, INTS9, INVS, IQCK, IRF2, ITCH, ITFG1, ITGAL, ITIH5, ITPKB, ITPRIP, JAG2, JAKMIP3, KALRN, KANSL1, KATNB1, KCND3, KCNH7, KCNIP4, KCNK1, KCNMB4, KCNU1, KCTD10, KCTD21, KIAA0319, KIAA0825, KIAA2013, KIF13B, KIF1C, KIF26B, KIFC3, KLHDC4, KLHL4, KLHL7, KMO, KNL1, KYAT3, LAMP3, LCN8, LCORL, LDAH, LEO1, LIAS, LIG3, LINGO1, LIPI, LMCD1, LMF1, LNP1, LNX1, LOXL2, LRIG3, LRP8, LRR1, LRRC2, LRRC28, LRRC8B, LRSAM1, LRWD1, LTB4R, LY6G5C, LY6G6F, LYSMD2, LYZL4, LZTS1, LZTS2, MAF, MAGI1, MAGI2, MALSU1, MANBA, MAP3K1, MAP3K13, MAP3K2, MAPK1IP1L, MAPK6, MAPT, MCHR2, MCM3AP, MCTP1, MED18, MED21, MED22, MED24, METTL1, METTL16, MGARP, MGMT, MGST1, MIER3, MINK1, MKI67, MLEC, MLH3, MMAB, MMP21, MOB3B, MRM1, MRPL28, MRPL3, MRPL43, MRPL51, MSH3, MSR1, MTAP, MTCH1, MTHFR, MTPN, MTRR, MTUS2, MVK, MVP, MXD3, MYH7B, MYO19, MYO1D, MYO1H, MYO5B, MYO7A, MYOM2, MYRFL, MYT1L, N4BP2L1, N4BP2L2, NAALADL2, NAB2, NALF1, NANP, NARS1, NCAM2, NCAPD2, NCF2, NCKAP1L, NCOA6, NDUFA2, NDUFB1, NDUFB3, NDUFC2, NEK10, NEUROD6, NFIA, NFIB, NGDN, NGEF, NIBAN2, NIF3L1, NKAPL, NKIRAS1, NLGN1, NLRC3, NLRP2, NME6, NME7, NMRAL1, NMRK1, NOP9, NOTCH1, NOVA1, NPM1, NPR2, NR1D2, NRG3, NRXN1, NSF, NSFL1C, NSG1, NSUN2, NTAQ1, NTSR2, NUAK2, NUBPL, NUDT14, NUDT21, NUGGC, NUP42, NUP50, NUP88, NWD2, OGFOD1, OPRD1, OR2B2, OR2B6, OR4C12, OR4C13, OR4C3, OR8H3, OR9Q1, ORC2, OSMR, OSTF1, OSTN, OTOS, OXR1, OXTR, P2RX2, P2RX4, P3H1, PAPOLA, PAPSS1, PAQR8, PARP15, PARVA, PBX3, PCDH10, PCDH15, PCDHA1, PCM1, PCNT, PDCD2, PDE1A, PDE1C, PDGFD, PDS5B, PEX5L, PEX6, PFN1, PGAP6, PGBD1, PHACTR4, PHF14, PHLDB2, PI16, PIGF, PIGL, PIGP, PIGU, PIK3C2G, PIK3CA, PISD, PITRM1, PKN2, PKNOX1, PLD5, PLEKHA7, PLEKHF1, PLEKHM1, PLEKHM2, PLPP4, PMPCA, PNN, POLDIP3, POLE, POLE2, POLR2L, POP5, PPARG, PPARGC1B, PPCS, PPIE, PPIH, PPIL3, PPP1R3A, PPP2R2C, PPP2R5D, PRC1, PRDM13, PRDX5, PRKCB, PRKG1, PROC, PROCR, PROSER3, PRPSAP1, PRRT2, PSENEN, PSMB1, PSMD11, PSMD3, PSMD7, PSMG1, PTCRA, PTER, PTH2R, PTK7, PTPRD, PTPRG, PTPRS, PXDNL, PXMP2, PYCR3, PYGB, QTGAL, RAB11FIP3, RAB15, RAB20, RAB36, RAB3IP, RABEP1, RALYL, RAPGEF3, RAPGEF4, RASEF, RASSF1, RBFOX1, RBPJL, RELCH, RELL1, RELN, REXO4, RFFL, RGS16, RGS7, RHBDL3, RHOQ, RIC1, RIMKLA, RIT1, RMDN1, RMDN3, RNASEL, RNF10, RNF167, RNLS, RORA, RPF2, RPL12, RPL15, RPL36AL, RPL7L1, RPS23, RPS25, RPS6KA2, RPS6KA4, RPS7, RPUSD2, RRAGD, RRS1, RTN4RL2, RWDD4, RXFP2, RYBP, RYR3, SAE1, SALL2, SASH1, SAYSD1, SCARA3, SCFD2, SCG3, SCGB1A1, SCN11A, SEC16A, SEH1L, SELENOK, SELENOT, SEMA4G, SEMA6A, SERHL2, SERPING1, SESN2, SETD7, SETD9, SEZ6L2, SFI1, SFTPD, SFXN4, SHC4, SHISA5, SHMT1, SHROOM3, SIGLEC11, SIGLEC16, SIRPA, SIVA1, SLC15A2, SLC16A9, SLC1A1, SLC20A2, SLC24A2, SLC24A4, SLC25A11, SLC25A26, SLC25A30, SLC25A34, SLC28A2, SLC2A8, SLC37A4, SLC43A1, SLC44A3, SLC4A9, SLC52A1, SLC6A3, SLC6A6, SLC7A13, SLC9A7, SLC9A9, SLF1, SLF2, SLX4, SMARCA2, SMARCAL1, SMG6, SMG7, SMIM19, SNAPC4, SNCA, SNCAIP, SNF8, SNORC, SNTB1, SNX13, SNX30, SOCS4, SORCS2, SOX14, SPAG16, SPAG7, SPATA20, SPCS3, SPINK8, SPOCK1, SPTB, SPTBN1, SQSTM1, SRA1, SRSF9, ST6GAL1, STAT6, STIM2, STK31, STK32C, STK38L, STKLD1, STMN4, STPG2, STRADA, STX2, SULT6B1, SUPT3H, SURF1, SURF2, SURF4, SURF6, SVBP, SVIL, TAF12, TAF1B, TAF1C, TAFA5, TANC2, TAOK2, TAP2, TAPBPL, TARS3, TBC1D2, TBC1D7, TBCD, TBP, TBX1, TBX18, TBXT, TCFL5, TCTN2, TEK, TESC, TEX36, THNSL2, THRSP, TIGD5, TIPRL, TIRAP, TLN1, TM7SF3, TMCO6, TMED2, TMEM106B, TMEM141, TMEM229B, TMEM63C, TMEM71, TMEM74, TMEM8B, TMOD2, TMOD3, TMTC1, TMX1, TNFRSF19, TNIK, TNK2, TOMM70, TOR1A, TOR1B, TP53BP1, TP53INP2, TPCN2, TPM2, TPT1, TRAM1L1, TRAP1, TRAPPC2L, TRAPPC4, TRAPPC6B, TRHDE, TRIB2, TRIM29, TRIM49B, TRIM69, TRMO, TRNAU1AP, TRPA1, TRPC4AP, TRPS1, TRPV2, TSEN34, TSFM, TSPAN15, TSPAN4, TTC21A, TTC3, TTLL6, TUBB2A, TUT7, TXNDC2, TYW1, UBASH3B, UBE2E1, UBE2E2, UBE2L6, UBE2Z, UBE3B, UBR7, UCK2, UGT1A8, UNC13C, UPK1A, UROC1, UROS, USP20, USP25, VAMP1, VAMP4, VEGFC, VGLL3, VN1R1, VPS26C, VPS35L, VPS52, VRK3, VSTM1, VSX2, WDR41, WDR46, WDR48, WDR55, WFS1, WIZ, WNT10B, WNT3, WWOX, WWP1, XKR3, XKR4, XRN1, YBX1, YBX2, YIPF7, YJU2B, ZBTB20, ZBTB32, ZBTB41, ZDHHC8, ZFAT, ZKSCAN3, ZKSCAN4, ZKSCAN8, ZMAT2, ZMYND12, ZNF10, ZNF140, ZNF165, ZNF177, ZNF207, ZNF26, ZNF266, ZNF268, ZNF292, ZNF383, ZNF419, ZNF473, ZNF541, ZNF559, ZNF585B, ZNF589, ZNF592, ZNF606, ZNF623, ZNF699, ZNF721, ZNF749, ZNF772, ZNF773, ZNF79, ZNHIT3, ZSCAN12, ZSCAN23, ZSCAN31, ZSCAN9, ZXDC
